Gene lists read by software from the paper's tables and supplementary files (Rummagene). Names were converted to human gene symbols, whatever the organism studied; row order is not kept.

Genes (12): ACE2, CCL2, CCL3, CCL5, CLDN1, CLDN2, CXCL10, GAPDH, IL6, TJP1, TJP3, TMPRSS2
Column: main.nxml--Target_gene
Caption: sequence detection system (Applied Biosystems, Foster City, CA, USA). Primer sequences are listed in **Table 1**  PCR primers for RT-qPCRACE2TMPRSS2Villin-1LysozymeMucin-2Chr-AZO-1ZO-2ZO-3CLDN1CLDN2IL-1βIL-6CCL2CCL3CCL5CXCL10GAPDH

Paper: PMC9060709
